Paper: PMC12485200
Gene lists read by software from the paper's tables and supplementary files (Rummagene). Names were converted to human gene symbols, whatever the organism studied; row order is not kept.

Column: 41598_2025_Article_14257.nxml-Table_1-Protein; 41598_2025_Article_14257.nxml-Table_3-Protein
Genes (8): CASP3, EGFR, GSK3B, HIF1A, MTOR, PIK3CA, SRC, STAT1

Column: 41598_2025_14257_MOESM1_ESM.csv--Unnamed_1
Genes (98): ABCB1, ABCG2, ACHE, ADORA1, ADORA2A, ADORA3, AHR, ALOX5, APP, AR, BRD4, BRS3, CA1, CA12, CA2, CA4, CA7, CA9, CALM1, CASP3, CCKBR, CDK2, CDK4, CHEK1, CLK4, CMA1, CRHR1, CYP17A1, CYP1A2, CYP1B1, DRD2, EDNRA, EGFR, EIF2AK3, ENPP1, EPHB4, ESR2, ESRRA, FLT3, GRM5, GSK3B, HCK, HDAC1, HDAC2, HDAC3, HTR1A, HTR2A, HTR6, JAK2, JAK3, KCNA3, KCNA5, KCNH2, KCNMA1, KDR, LIMK2, LIPE, MAOA, MAPK10, MAPK14, MAPK8, MAPK9, MCHR1, MCL1, MKNK1, MTOR, NOX4, NQO1, P2RY12, PDE10A, PDE1C, PDE9A, PI4KB, PIK3CA, PIK3CB, PIK3CD, PIK3CG, PIM1, PLA2G7, PLG, PPARA, PRKDC, PTGER1, PTGER3, PTGS2, SCN5A, SCN9A, SIGMAR1, SLC1A3, SLC6A3, SLC6A4, SRC, ST6GAL1, SUMO1, TNKS, TNKS2, TYR, XDH

Column: 41598_2025_14257_MOESM2_ESM.csv--Unnamed_3
Genes (74): ABCG2, ACACB, ADAM10, ALOX12, ANPEP, APEX1, ATG4B, AXL, C5AR1, CACNA1B, CAPN1, CDC25C, CDK1, CHRM1, CHRM4, CHRM5, CHUK, CLK4, CSNK2B, CTSD, DRD1, DUSP3, ERAP1, FABP4, FLT1, FPR1, GABRA1, GBA2, GGPS1, GPBAR1, GPR55, GRK5, GSK3B, HDAC8, HIF1A, ITGB1, ITK, KAT6A, KCNA5, KCNH2, KCNK9, KEAP1, KLF5, KLK7, LDHB, MAOA, MDM4, MIF, NAAA, NFE2L2, NOX1, NPC1, NQO2, NR1I2, NTRK3, PDE11A, PRCP, PRSS1, PTGER1, PTPN11, PTPN2, RAB9A, RORB, SERPINE1, SLC2A1, SLC6A5, STAT1, TACR2, TFPI, THRA, TOP2A, TRIM24, TYRO3, ZAP70

Column: 41598_2025_14257_MOESM3_ESM.xlsx-Sheet-Unnamed_5
Genes (188): ACBD6, ACOT11, ACVR1C, ADCY3, ADIPOQ, ADIPOR1, ADRA2B, ADRB2, AFF4, AGL, AGT, ALB, ALMS1, AMY1A, AMY1B, AMY1C, AMY2A, AMY2B, ANGPTL7, APOB, ARL13B, ARL6, ATP10D, BBS12, BBS5, BBS7, BECN2, BGLAP, C1QTNF2, C1QTNF3, CAPN10, CARTPT, CCDC28B, CCDC80, CCK, CCKAR, CELA2A, CEP19, CFH, CIDEC, CLOCK, COP1, CPE, CRP, CRTC2, CXCL8, DCP2, DEGS1, DGKD, DNMT3A, DPP4, EIF2AK3, ELOVL6, ERFE, EXOC6B, F2RL1, F3, F5, FAAH, FABP2, FAIM, FBXO11, FGA, FGFR3, FNDC5, FOXP1, FXR1, GATA2, GCG, GCKR, GGPS1, GHRL, GHSR, GPAT3, GPBAR1, GPD2, GPR45, H6PD, HDAC3, HNMT, HRG, HSD11B1, HTD2, IFT172, IFT54, IGF2BP2, IKBKE, IL13, IL17RC, IL1RN, IL6R, INSIG2, IRS1, KCNA3, KDM3A, KDR, KIDINS220, KNG1, LEAP2, LEPR, LEPROT, LMNA, LPIN1, LYST, LZTFL1, MANF, MFN2, MIA3, MSTN, MTLN, MUC7, MYT1L, NCOA1, NEUROD1, NFKB1, NHLH2, NKX1-1, NKX2-5, NLRP3, NMU, NOCT, NPFFR2, NPY5R, NR0B2, NR1D2, NR3C1, NSD1, OGG1, OMA1, P4HTM, PBRM1, PCSK1, PDE11A, PDE4D, PGRMC2, PHOX2B, PKDCC, PLA2G2E, PLAAT1, PM20D1, PNRC2, POMC, PPARG, PPARGC1A, PPARGC1B, PRDM16, PROK2, PROX1, PTGER3, PTGS2, PTPRF, RBP1, RETSAT, RNPC3, ROBO1, SCD5, SCGB3A2, SDC1, SDC3, SDCCAG8, SDHA, SERTAD2, SESN2, SETD2, SGIP1, SLC10A7, SLC25A4, SLC25A44, SLC26A2, SLC2A2, SLC39A8, SPEN, SPP1, SUCLG1, TBC1D1, THRB, TLR5, TMEM18, TRIP12, UCN, UCP1, USF1, VHL, WDPCP, WFS1, XRCC4, ZBTB20, ZFP69
